Paper: PMC5804490
Gene lists read by software from the paper's tables and supplementary files (Rummagene). Names were converted to human gene symbols, whatever the organism studied; row order is not kept.

Column: v1.xml-Table_4-Down-regulated_Genes
Genes (10): DPCD, DPM2, FDXR, FGFR1OP2, ITLN1, KLF1, RHD, SESN3, XK, ZER1

Column: v1.xml-Table_4-Unnamed_5
Genes (8): BACH2, BANK1, CCR7, FCRLA, MS4A1, PAX5, POU2AF1, TCL1A
